Paper: PMC5909689
Gene lists read by software from the paper's tables and supplementary files (Rummagene). Names were converted to human gene symbols, whatever the organism studied; row order is not kept.

Column: v1.xml-Table_1-Symbol
Genes (56): AK4, ALDOA, ANGPTL4, ARMCX3, BCL6, BNIP3, BNIP3L, BTG1, CCDC34, CDC25A, CDCA4, CDCA7, CDKN1A, DHRS7, DLGAP5, DNAJB9, DNAJC9, ENO2, GABARAPL1, GBP2, GINS2, H2AC6, H2BC5, HFE, HK2, HLA-A, HLA-E, HLA-F, HNRNPA1, HNRNPAB, KIF20A, MGST3, MKRN1, MXD4, NME1, NOP16, NRBP2, NREP, P4HA2, PGK1, PLOD2, SAT1, SLC2A1, SLC2A6, STMN1, TEAD4, TNFRSF10B, TNIP1, TOMM40, TPX2, TSC22D1, TXNIP, UHRF1, VASN, WBP2, ZNF467
